Paper: PMC12330103
Gene lists read by software from the paper's tables and supplementary files (Rummagene). Names were converted to human gene symbols, whatever the organism studied; row order is not kept.

Column: 12888_2025_7152_MOESM2_ESM.pdf-1-ZSCAN23_dist_38112_GPX6_dist_21693
Genes (19): PFKM, SLC25A47, SGF29, NR1H3, FAM234A, CDH1, C2CD2L, HK1, TCF7L2, PSEN1, SIRT3, RMI2, SPTB, NAA25, GAS6, ATP11A, FADS1, NFKBIL1, MTNR1B

Column: 12888_2025_7152_MOESM2_ESM.pdf-2-PIEZO1_dist_2101_CDT1_dist_16468
Genes (7): ARK2N, A4GALT, MYO9B, ERAL1, RAI1, TMC6, TMPRSS6
